Paper: PMC6416310
Gene lists read by software from the paper's tables and supplementary files (Rummagene). Names were converted to human gene symbols, whatever the organism studied; row order is not kept.

Column: 41598_2019_40356_MOESM5_ESM.xls-bifendate-Table_S5_Target_genes_for_bifendate_therapy; 41598_2019_40356_MOESM5_ESM.xls-bifendate-Unnamed_5
Caption: Dataset 5
Genes (90): ZIC2, SGCB, NARF, CDH17, EVPL, CYP4F2, RCOR1, NUMBL, SMR3B, MMP13, SLC12A3, ZKSCAN5, TIMM10B, IVL, MAD1L1, FOLH1, DLX1, ATP11B, FTH1, PLPP3, MNX1, SLC7A6, ST13, STAM, ARHGEF16, WARS1, NPTX2, SLC10A2, STX12, PLK1, H4C8, BRI3, YWHAG, KLRG1, MORC3, SCG2, GPR4, ZNF138, COPZ1, CLDN8, CHD2, H2BC9, STAR, MT-CYB, CDC27, RBX1, EDDM3A, CHST2, C4BPA, STOM, GRK1, COPS3, RGS7, DAPK3, RET, PALD1, KCNK6, NCAPD3, RFXANK, C1QC, BARX2, SNX8, GSTO1, MST1, HMGB1, DHODH, PSMA4, PQBP1, MCL1, PPP2R5B, FGL2, WDR5, POM121, LLGL1, CDK17, TSNAX, LIPF, PRPH, HOXA9, PTPRC, PRPS2, POC1A, TRIM58, CYP2C18, BTG2, ACTL7A, CLTC, NR2F1, MAGEA3, ESRRA

Column: 41598_2019_40356_MOESM5_ESM.xls-Sapra_Tangshak-Table_S5_Target_genes_for_Sapra_Tangshak_therapy; 41598_2019_40356_MOESM5_ESM.xls-Sapra_Tangshak-Unnamed_5
Caption: Dataset 5
Genes (84): KCNK6, MORC3, TOR1B, C1QC, NPTX2, CDH17, CLTC, RGS7, GSTO1, POC1A, GRK1, PPP2R5B, MT-CYB, MMP13, ESRRA, RCOR1, MCL1, SNX8, ARHGEF16, FTH1, LIPF, CYP2C18, COL4A5, PTPRC, COPS3, HMGB1, EDDM3A, TRIM58, CDC27, SIM2, MST1, HOXA9, FLRT1, BARX2, STAR, SNRNP27, NR2F1, PSMA4, MTHFD1L, SLC12A3, RET, ZKSCAN5, ATP11B, LHB, H2BC9, COPZ1, YWHAG, TSNAX, CDH9, MYO16, ADGRE5, DHODH, SCG2, WARS1, SLC10A2, G3BP1, LY6E, CYP4F2, DAPK3, CHD2, PRPH, SGCB, CLDN8, MAD1L1, FOLH1, RBX1, ZIC2, EIF3M, IVL, RFXANK, BTG2, MNX1, SLC7A6, NUMBL, FGL2, MNT, EVPL, DAB1, WDR5, STOM, ATP5MC2, BRI3, C4BPA, POM121
